Paper: PMC4148099
Source: Rummagene, which extracts columns of genes from supplementary tables. Genes are given as human symbols even where the study used another organism, and not in the table's order.

Column: oncotarget-05-4788-s002.xlsx-Supp_table_1-Gene
Caption: microsatellite loci varied in all stressed cell cultures compared to the control (Table 1, **Supplementary Table S1**)
Genes (136): GRK5, CRISP1, EIF1AX, GATAD2B, LARP1, GOLGA6B, NOS1, TRAF5, CATSPERE, SLC71A2, DCAF5, EGR1, TNPO2, FLT4, ATP8B4, HELZ, TNKS2, REEP1, JRKL, GOLGA6D, STARD3, SEMA3A, GNAI2, PGR, C16orf82, IFNGR2, ARL4A, SKAP2, SESTD1, TRMT5, RAB24, NTM, BARX2, NRIP2, ENAM, NEBL, PHF19, SLC16A2, KYAT3, FGF2, ARSD, ZNF585A, RORA, DDX24, CADM1, FGF9, NKAIN2, RIMBP2, TPR, CDC14B, INSIG2, EVC2, RAB3GAP2, MGST2, PPP1R2, TFDP3, G3BP1, NUCKS1, DSCAM, MCPH1, DYNC1LI1, BAG5, MXI1, GLCCI1, SAMD12, SGPL1, LIMCH1, VPS13B, NETO1, YWHAE, NT5C1B, CEP97, HCFC2, CCDC47, PRELP, KCNQ5, PTCD3, CCNI2, PRDM10, KCTD16, PTP4A1, ATR, ST6GAL1, SHROOM3, DNAH11, CSNK1A1, MTR, TRIM49, CREG2, MCC, SLC9A9, TATDN3, JCHAIN, TEAD1, TIPRL, BRD8, KMT2E, NAV2, IGSF22, SLC15A4, GUCY1A1, FLT1, SNX6, SEL1L, ITPR2, MACROD1, POTEH, MYPN, PIP4K2C, GABBR2, ANKRD20A1, SP1, COL12A1, CKAP4, EFNA5, RPS6KA5, HAVCR1, ARL13B, SYNE3, TRUB1, TENT5A, ZFP2, CCDC18, SNTB2, RTN3, ARHGAP26, ZBTB20, CR1, TLN2, ZNF195, ADCY9, MIER1, MMP8, WDR25, PLA2G4C, HOMER1
